Paper: PMC9716229
Source: Rummagene, which extracts columns of genes from supplementary tables. Genes are given as human symbols even where the study used another organism, and not in the table's order.

Column: JCMM-26-5858.pdf-1-COL1
Genes (7): DCN, ELN, BGN, MMP2, FN1, ACAN, MMP9
